Paper: PMC7425897
Source: Rummagene, which extracts columns of genes from supplementary tables. Genes are given as human symbols even where the study used another organism, and not in the table's order.

Column: pone.0236438.s001.xlsx-Sheet1-gene_symbol
Caption: were detected in the week 9 samples characterised by vitellogenic oocytes (Fig 4 and **S1 Table**)  List of significantly differentially expressed genes.Aannotation number based on the assembly, log2fold_change, P-value, homologous uniprot name (homologus_uniprot) and homologous gene symbol (gene_symbol) is reported.(XLSX)  Click here for additional data file
Genes (2169): LRP10, RAB5B, KALRN, BIN1, RPS8, EEIG2, DGKD, RPS3A, MBOAT2, ELOVL1, TM9SF2, ID2, LXN, MVP, FABP3, MCHR1, MAP3K15, NKTR, RBM25, DNAJC13, DEK, BSDC1, RPS27, FKBP1A, NHLRC3, UCP2, CORO2B, XPO6, TGFB3, NCOA3, KIF24, FRMD6, COX7A2, NMRK2, ARRDC3, EZR, DCBLD1, PSMC5, DDX17, FGG, DUSP6, SLC1A5, ALDH3A2, SLC27A2, MAPRE3, LPL, SEMA3F, ATF3, PUF60, CCDC85C, LRP1, HIGD1A, DDAH1, SERBP1, SPTBN2, TTC36, RABEPK, TJP1, SLC39A4, FAM110C, COL6A6, SPOP, CRY1, NDFIP2, DRG2, LETM1, CTBS, DDX19B, RPS6, TMEM126A, HHEX, SFI1, RCAN2, ZMIZ1, HSD17B12, DPM1, ALPK1, LGALS8, ZNF706, PEX1, TRIM25, DSG2, SLC35B1, GLRA3, KHSRP, FADS2, SRD5A1, SLC6A6, KIAA1217, BMF, PDHA1, FERMT1, CPSF2, SPPL3, LGR4, FAIM2, IGF1, HSP90AA1, RPL7, ATP10A, HSPE1, RASGEF1C, UBR5, DAO, PTPRK, ARL4A, RAB21, CAMK2D, DST, FH, CCN2, C1R, ZDHHC16, ELOC, PSMD12, FLVCR2, SKOR2, NDUFA5, PSMD3, NPM1, RNF20, NAPRT, KLHL21, APPL2, CASP9, HDHD5, TMEM150C, WDR1, TMX3, LMAN1, NBEA, YIPF1, CRYAA, SLCO2B1, ATP5MC2, TBC1D10A, TSPAN3, TMPRSS11D, MBNL1, ARHGEF10, IKBKE, RBMS2, PSMD8, LPCAT2, PSMD4, ZSCAN29, RPL32, CLU, ABLIM1, BNIP3L, ATP5PO, DCAF6, TXNDC17, DNAJA2, KDM6A, LARS2, ARSB, ACADL, LRRC17, PDIA4, GALK1, TXNDC9, ALG8, PRP4K, RPL13A, DNAH11, VIL1, PSMD13, F2RL1, EPAS1, MAPK6, AIP, CARM1, UGT1A1, GOLM2, ACAT1, PPAT, NELFA, CSPG4, IGF2, RAB24, RPL17, TBC1D24, NT5C2, PPP1R3B, PSMD10, AKTIP, SPPL2B, CITED2, STK3, SMAP2, SAMD9L, APH1B, SVOPL, USP20, PDGFD, MGAT2, FECH, ESAM, SHF, AKR1B1, NDUFS2, ISM2, SEC31A, WWTR1, STX4, C1QL2, MIP, COPS8, RAB40B, RAB8B, TGFBR2, ZNF503, ABL1, BUB3, DENND11, PIK3C2A, BCHE, NUAK2, UBE2D2, PCBP2, SREBF2, PABIR1, BGN, OAZ2, CCN1, ZNFX1, ERC2, KLF13, RPS27A, RPS27L, FETUB, PPIA, MGAT4C, SQSTM1, SMAD3, STXBP6, TSPAN14, SLC25A1, DOCK7, NELFE, BMPER, CDC42EP1, SQLE, TK1, RPS3, ART1, RNF122, EBP, CALR, GNPDA2, ETFRF1, GNL2, TIMP2, PPIL3, DNAJC7, NCAPG, CHST10, HDGF, CELSR1, EPRS1, CDH17, SFXN2, NMRK1, SLC37A3, TMED2, MRPL37, INHBB, STRC, NXPH2, SLC16A5, CFH, RNF130, TM7SF2, SLC25A11, MBLAC2, ATP5F1D, SLC22A23, POU3F2, PI4K2B, HNRNPUL1, ESR1, MXRA8, ABHD15, HDDC3, SNRPD3, SEMA4G, TARS3, STARD4, LONP1, DENND4A, GDPD1, SCAP, DYNLRB1, DCN, ACVR1, BLMH, BCL2L12, OSBPL8, DSP, TMCO1, SLC12A5, PLN, NDUFA3, CRY2, TRNT1, TLR2, SLC41A1, CNOT9, SRSF5, RWDD1, UBFD1, HSP90AB1, TJP2, RSPH1, NRXN1, TRIB1, IQGAP2, TRIM46, PPP2CB, ADGRE1, FSIP2, ASRGL1, TIMM9, ZEB1, F11R, CLPTM1L, RASD2, SAMD8, SPNS1, CDC27, RPL27A, ATP11C, GM2A, ST6GALNAC2, SIRT5, NDUFB10, KDM6B, NAV2, ARHGEF10L, RHEB, PHLDB1, RETSAT, CCDC6, SPTBN1, DLD, TMEM47, ACAD9, PLXDC2, WIPI1, PTPRS, SLC25A13, NPC2, MYOZ1, LDHA, TRAF3IP2, CTSZ, INPP5J, ATPAF1, ATP4A, NRCAM, PPCS, CFB, SLITRK3, CCNI, ZC3H6, AASS, SCAPER, CNPY4, KANK4, RPL9, HUWE1, GATM, TMEM87A, LIN52, PLXNA2, GPSM1, PLD1, COL21A1, SRRT, ZNHIT2, KCNIP4, UPF2, CSTF2, TMEM150A, ACOT4, FSD2, AMBRA1, RIDA, TRPM4, C8A, GANAB, ABRA, VAT1, PRPF8, REEP5, PI4KA, COL14A1, TKTL2, NDUFA10, PBX1, TYRO3, SVIL, ZFP36L1, SUZ12, MGP, PTP4A3, DDX1, RRBP1, PPP2R3C, SATB2, ALG10, IL1R1, POLR3H, HMGCS1, ABI1, ZFYVE16, NT5DC2, SHISA4, SNRPG, GBE1, DEGS1, FKBP3, IP6K2, NDUFB9, MEP1B, SYNE2, MALT1, NOB1, GCDH, GLUD1, ATF5, CSRNP3, OGG1, GCHFR, TRAPPC2L, SLC16A2, CPN1, SULT6B1, ACAD11, SLC25A3, FNDC3B, STOM, EIF2AK4, HYPK, CEBPA, HLF, TRAPPC9, DAP, RPL14, ELP1, TMT1A, INTS9, COL16A1, ZNF408, INF2, POPDC2, STAT6, TRRAP, SBK1, TBC1D20, SLC25A24, FMO5, BHLHE40, ANO2, SDK1, NDUFA6, ZC3H15, IL11RA, CLTA, CEP350, BRK1, UBL5, GHITM, LRBA, ABCA1, EIF5A, OXCT1, RELN, ENPP5, MYH4, GPS1, ORC4, SRGAP2, TLN1, DOCK11, HSPH1, SOCS6, SYNPO2L, FA2H, NBR1, PHKG1, EML5, SCRIB, CPEB2, HPGDS, MTMR1, ADH1A, AEBP1, NDUFB11, EEF2K, PNPO, SEPTIN6, HCCS, DYNLL2, ATF6B, RIGI, RLIM, LARP1, KLF3, SPATA6, KLF15, CAD, DOLPP1, DBI, A2M, MBNL3, CLDN3, PCYT1B, PRKRIP1, PHYHIPL, GAP43, GLRX5, PRPS1, RPS21, TNFAIP3, FN1, MTIF2, TM2D1, NDUFB2, VWA5A, PSMC1, CLPX, MID2, KRIT1, RPF2, RPL23, CCPG1, MOGS, ATP5F1B, STOML2, MAP3K5, SEPTIN7, NEGR1, VAMP1, MIA, ENPP2, TMEM65, RPL34, HNF4A, SHPRH, ANAPC16, ZNF710, TAOK2, FADS1, ECEL1, POLG2, SEM1, RPS23, IARS1, SH3BGRL3, ZNRF1, IPO7, KLHDC10, TRIM35, RALGAPA1, PLCL2, NMT1, IL20RA, IFIT5, MARK3, TET2, ACAD8, EIF2AK1, EFHD2, DBNL, PIAS2, GABARAPL2, PRODH, SSTR2, ATG5, HNRNPH1, SLC13A2, PSMA6, TRIM11, PDXK, FBLN5, DSG4, SGPL1, MYO1C, BARHL2, EIF4A3, IL10RB, NACA, RNF14, TMOD1, NOAZFP, GSAP, HIPK3, KYNU, HABP2, DTWD2, TYMP, CETN3, MDM4, TP53INP2, HPD, SURF2, ABHD16A, TOM1L2, ALDOA, VTA1, CPNE8, HES4, POGZ, IFI44L, DGKE, KIF13B, NSMAF, NDUFB5, SLC25A22, ANGPT1, PTGER2, BNIP3, B2M, PTPRM, HSF1, MARK2, SCLY, PCNP, RPS9, BBS2, IPO4, HEPHL1, HCN4, PNPT1, HPN, NOMO1, RPL21, EEF1E1, PRRX1, SLC35H1, ZC3H18, BTF3, WNT4, RAB10, TMEM192, GTPBP1, ZNF521, SLC31A1, SPOCK3, CHD4, RAN, ATP5MF, DDX4, PTPN9, B4GALT1, ADGRV1, EFNA1, FBXL14, SLC16A9, WRNIP1, SLC22A5, AK4, RPL36A, MTHFD1, RSAD2, CTC1, PIM3, ARGLU1, NANOS3, ZC3H14, RPS15, UGCG, NACC2, RBM12B, ARNT2, RICTOR, ORMDL1, RPL22L1, MATR3, FLOT1, CHMP1A, FREM2, BUD31, TATDN3, RSL24D1, COLGALT1, PHLPP1, DGAT1, UFC1, ASIC1, TMEM62, PSMD6, GOLT1A, LATS2, ISL1, PIGN, AP2S1, PPIL1, MICU2, FHL1, EPB41L5, ATP5F1C, DHX58, TBC1D15, KLHL12, EIF3F, ATP2A1, TENM2, PTPRJ, SERPINH1, RAD23B, ARHGAP29, MRPS11, TRIM16, BMP1, AMFR, ITFG2, SELENBP1, ARHGEF17, EPHA3, ITIH3, METTL1, SPTLC1, CPQ, DDR2, EEF1A1, SMAD6, SCARB2, THAP8, TMEM18, PTK6, CCT6A, RPSA, PHLPP2, ELOVL5, RNF7, SNX9, NT5E, PHF13, RPL26, NOP14, FBXL3, IDH2, FBXO8, PPIF, ARHGAP21, UBXN4, MLX, KLF4, GNG7, IRF2BP1, KCNMB2, RPL28, TTC13, CPVL, GPS2, YIF1B, WNT8B, AIMP2, DIABLO, PLRG1, CSRP2, RMND1, PCCB, ATP6V1E1, MAP4, ITGA2, KLHL38, SEC23B, CFLAR, SLC35D2, RAB32, MYEF2, SPEN, TMEM67, FERMT2, UBE2V1, PNO1, UBE2I, LIPC, ASAP2, SLC6A13, RTN1, HSPA5, UROC1, BCAS2, TNKS, NTRK1, MAN2B1, MARCHF5, PIGG, JOSD2, PLEKHA1, PPM1K, IDI1, GNPAT, EEF1B2, NUPR1, PTDSS2, CDA, SCN1B, ACSBG2, ACSF2, CERK, DDX49, TLE3, ARPC3, PLCXD3, FIP1L1, RPL30, VRK3, AHNAK, CAPZB, PNP, GSDME, AKR7A2, AGRN, ADAMTS7, FBXW5, S100A16, PARK7, ZNF143, MIX23, SMS, ORAI1, PHC3, SPART, BRI3, MEST, TSPAN11, PHOSPHO2, GOT2, KEAP1, XPO1, MRPL17, OLFML2A, PGR, HEXD, ATP1B4, WLS, TMEM68, SUCLG1, ROBO3, APOH, DHX8, DNAJC5, UPF3B, PTPRG, EIF2B2, TRIM2, TMEM120B, BNIPL, MINK1, SRSF11, HNF1A, SAMD12, RERGL, ERH, JMY, HERC3, CTNND1, HSD11B2, CINP, NKAIN3, DDX21, RTN4IP1, DCX, PCBD1, PTPN23, ALG5, SERPING1, CRIPT, ARHGAP5, RPE, SFT2D2, SORL1, EFEMP2, YTHDC1, MEN1, DENND2D, CD276, IRF6, GAPVD1, MED8, TMPRSS6, CDC42SE2, EXOSC1, PGRMC1, PTPA, AP1S2, KPNA6, SOX8, PARP12, CD151, CALCOCO1, NARS1, RARS1, GPX4, TGOLN2, KCTD3, NRBP1, ITPKC, CMAS, PPP2R2B, FOS, CHL1, GDAP2, RBBP7, FAM135A, MANBA, RREB1, MEGF9, DHCR7, TSTD1, PLEKHG4, SEC11A, COQ4, NDUFA9, RAB6B, INPP5A, ZNF358, CDH23, ELOVL6, XIAP, PIP5K1A, BHMT, AMY2A, ENOX2, STK17A, CCNB3, CMBL, SLC1A4, COLEC10, ECHS1, EIF3G, PSMD1, CETN1, GNA12, ING5, ZC3H13, CISD1, CIDEB, MAP4K3, LAMP2, LRP8, ATP23, THAP1, DHX40, GPAM, GAMT, SDAD1, GOLIM4, RRAD, SPICE1, JAK1, STAT5B, CYP8B1, MAF, PMVK, TRIM14, THOC7, FBXL5, PHTF2, PDLIM1, EPHX1, NEDD8, THSD4, SDHC, TESK2, SCAF1, EEFSEC, WNK1, RPL18, SLC51A, ANXA11, KLC2, WARS1, ATP6AP1, LPCAT3, SLIRP, SLC39A6, MAFB, ATP6V1G1, MAN1A1, LAMA3, NDUFAB1, SLC6A8, IGSF9B, HNRNPD, HERC1, EPN1, ABCC4, MASP1, TMEM14C, HNRNPU, ST3GAL5, EHD3, ACMSD, MAZ, PXN, ABHD14B, TMEM208, GET4, CYC1, USP36, PSMD14, CARD11, UBE2W, ATP6V1H, GCGR, RAB11FIP1, FAH, NDUFB4, CHMP7, BAIAP2, SPON2, COXFA4, ADARB1, HEXA, LRP5, SREBF1, UGT2A1, RASGRF2, DCTN2, NNT, ITFG1, RPS25, EHHADH, SALL1, TEAD4, UBE2E3, VAPB, SEMA3G, TMEM79, CYCS, ASB13, OTUB1, ALDH6A1, LARS1, SLC38A7, DRC4, LLGL2, RPLP2, PHC1, GHR, PGAM1, SLC4A4, GPHN, SLC26A5, CRAT, LMNA, MRPL35, ETV4, APOB, SLC7A2, SLC38A4, RIPK4, ITIH4, NDUFV2, SYDE2, PSMA1, PHKA1, ZNF687, AMOTL2, PSMB3, YARS1, POR, FANCD2, SSU72, GOLPH3, TAF6, ECE2, THAP4, NDUFA8, GFER, WAPL, DCST1, SERINC3, NXN, CYB5R4, NKIRAS1, HMBS, SMN1, FCHSD2, PAH, TPST1, SDS, SLC6A14, C8B, CRACR2A, TXK, ATP5IF1, SF3B1, CENPU, TPR, MRPL14, TTC31, ARHGAP39, NISCH, PDCD4, ZFYVE28, EIF3K, KIAA0513, POMT2, NAGK, NFKBIZ, TFE3, FBXO3, SLC25A28, MANF, TP53BP2, TEX264, CBS, ORMDL3, N4BP2, ZNF740, ANP32B, TMEM144, SFPQ, EIF3M, EIF4A1, SPRY1, SYP, DSC3, CA14, CCDC90B, GADD45B, GOLGA7, PDCD10, MAPKAPK2, EIF4A2, SERPINA1, CHCHD10, MAK16, PSME4, HSDL2, PYURF, LDHD, ARL4D, KLHL33, CHCHD2, GART, NSFL1C, EIF3C, ALPK2, MDH2, ATG13, CCAR1, BANF1, NFIL3, EEF2, ZNF226, YIPF4, CCN4, BCL2, PCNA, SERPINE1, MYL9, LOXL1, ITGA6, BLTP3B, HSPA8, PHF6, DNAJC19, UXS1, NSUN4, IREB2, CSTB, EDEM2, RBP2, NFAT5, SLC25A33, MYO16, LGR5, MASP2, INPP5E, SLC38A6, LYN, TRIM3, PRF1, HECTD1, FGB, ALDH2, SLC6A15, ITPR1, QDPR, MGAT4B, ERBB4, MGAT5, CDC26, ARNT, GCN1, ARL8A, LOX, SBK2, AUP1, TEX9, NFKBIA, DDX39A, MIPOL1, TMEM42, HACD2, KIDINS220, FKBP10, ALDH7A1, AHCYL2, TGFBR3, FNDC3A, AIMP1, CNBP, KIF19, FUNDC1, SLC39A8, AFDN, ZFHX2, SPCS2, ENY2, UBA52, TSPAN8, ANGPTL2, CHRM2, AGFG2, MTHFD1L, RHOBTB2, UQCRC2, COX11, DCXR, TAL1, BAG6, CACNA2D3, MAP3K6, TTLL7, FRMD8, PDE7A, ECH1, SETBP1, SKIC8, U2SURP, FBXW11, NRBP2, BLZF1, AKAP9, MSRB1, TMED5, RASSF1, TMEM164, UGDH, UBA1, MMAA, FAM107B, PDK3, TPST2, DMXL2, BCAR1, FLOT2, SEL1L, SRSF2, AMBP, PYROXD1, FAM117A, PHGDH, TPRKB, FBXL8, TLR7, ANPEP, COMMD4, CAPZA2, C8G, SLC4A3, TCFL5, ARID4B, ATG2A, COX6B1, MAPK3, INSR, MAL2, BCR, COPS5, HMGCR, SNRNP27, AQP1, ABCC1, DHTKD1, TOP1, STT3B, ADAM15, FAM171A2, EIF3A, MSMO1, LSS, SLC7A5, CYP24A1, PDHB, SPATS2, RHOBTB1, MPHOSPH8, GPC6, FOXRED1, ILDR1, AIF1L, IL17RB, EIF2S2, RBM5, ANO7, MLEC, QSOX1, INTS12, KRT8, ARHGEF11, MFHAS1, GEMIN7, UGT2B4, INO80, IAH1, SDC2, MYLK, DHRS3, AP1S1, SUOX, SPON1, SMARCA1, SAT1, GALNS, MYO7A, YBX1, TCF20, TTLL12, TP53RK, CBFA2T2, GAS7, ABCA4, TIMM10, TTYH3, LRIG1, ABCB9, FARP1, FUBP3, MTHFS, VPS54, CDC42, UBE2A, CYB5A, MBD3, NXNL1, GNG10, CBX7, ACOD1, ALDOB, SYCP1, EML6, PSMA3, BLOC1S5, SNRNP200, VPS16, ST3GAL3, DYNC1LI2, HTRA3, BCLAF1, ELMO2, STX7, CGNL1, EIF2S3, TRIM33, ZGPAT, VKORC1L1, SSRP1, OTUD6B, MSL2, CHMP1B, SNRPA, USF1, NDUFS8, XPC, ANKDD1A, L3MBTL4, OSBP, RPS18, BBOX1, PSMC3, UNC5C, ADRA2B, EGR1, GSK3B, UGGT2, UBP1, UQCRQ, PXMP4, PCDH19, PPM1H, SESN2, GMPPB, PLK2, ANKRD10, PICK1, PEF1, TMEM203, ANKRA2, MSN, F9, ADSL, WNT5A, UTP20, VMA21, PLSCR1, DUSP26, CYFIP2, PKN2, P2RY4, TNFSF12, SV2B, SLC35E3, HSPD1, NSD1, EIF3H, LRRC58, CYP27A1, ZMYND11, ACTR1B, TRIP10, ACLY, LSAMP, FBXL16, SMAD7, MMD2, PIM1, PSEN2, NTAN1, ATG7, PIDD1, BCO2, SH2D5, WDR45, DNAL4, HEBP2, COX19, ABCD2, SPIN1, GREB1L, SAFB, SLC7A6, CYP7A1, ACP1, NUDT2, EARS2, RAB7A, ADAM19, ARHGAP18, LMOD1, MAP3K8, PCNX3, USP45, DAB1, SAMD13, FLNC, FAM120A, HOOK2, DTD2, MX1, MPV17, NFIC, MRPL15, ELOVL2, ADH5, HEATR6, TSLIG3A, LRRK2, ARG1, HTRA2, CIITA, SYT1, CYB561, TMTC2, ESYT1, CCDC150, PER1, GFUS, MTIF3, ARPC4, GPR108, MRPL38, RPL27, LIPA, RPS6KB2, ZC3HC1, TSC22D3, FAT1, WDR86, MLLT10, MBTPS2, C3, HAPLN4, VAMP5, TAF13, AS3MT, CTNS, MCL1, SUB1, PNLIPRP1, IFT80, RIOK2, CDO1, CAT, GBP5, MOCS2, SLC22A7, SPTAN1, BMP10, SLC25A45, CYP4V2, ARFGEF1, GTPBP4, CNPY1, APC, EPC1, CEBPD, G6PC1, CTNNB1, RPL22, SC5D, RNF121, CD82, RBP7, TBXAS1, MBL2, EIF4ENIF1, RPL8, INTS10, ABCE1, MEIS1, TMPRSS7, MFSD11, AGPAT4, GSTZ1, PRKAR1A, ATRNL1, ARID3A, SYNGAP1, RBX1, TOMM20, MICOS13, ITPRID2, VTN, PFDN4, KCTD16, ATP5MC3, CPNE2, EIF2B4, SUCLG2, EEF1D, DENND2B, TAT, CYTH3, RLBP1, ANTXR2, RAD54L2, UCHL5, PROX1, STEAP4, HGD, CHRNE, MYO1E, MRPL55, XYLB, RBP1, RASSF4, GCK, SLK, LMBR1L, CPM, PCBD2, RBM6, RPL10A, SETD7, ZBTB20, MARCHF7, DDIT4, CYP51A1, MTCH1, SMC4, SIAE, C4A, PPARA, CDC42EP2, CHD8, RABL3, RAB37, DBX2, CHST11, NR3C2, TMEM223, TCEA1, ARPC5, PDSS1, PCGF1, FAM13A, YWHAE, PSMA4, SIRT1, SKIC2, EDIL3, RAB34, BLVRA, NDUFS6, EIF3B, VPS52, HNMT, F2, EXOC5, HS3ST3A1, U2AF2, GAS6, VPS26A, ARHGAP6, RDX, WTIP, HERC4, WNK4, ARSG, DIS3L2, ZZEF1, EIF2A, NAA38, LIN9, PCDH20, RPS14, DCST2, SLC33A1, OSBPL2, PSMD5, MTR, CASK, OSTM1, ABCG5, CTH, UBE2V2, MMP2, ALDH8A1, SPTLC2, SIX1, TALDO1, ABCB8, FOXK1, SURF1, BANP, TWF2, AK7, EPHA7, SELENOO, EIF1B, NDUFA11, SERPINF2, RPS5, ALDH1L1, L1CAM, SULF2, EPB41L3, SLC25A29, ASPG, GRIN1, ARID1B, PDLIM3, BAP1, SCARA5, ZMYND8, SLC22A16, HTT, CHRNA1, JMJD1C, KLHL11, FITM2, COX7B, DNAJC12, NSDHL, ADAM10, DPF3, NDUFB3, GZMA, TRIM55, GPT2, SMOX, FABP4, AARS1, LYPLA2, COG7, AMACR, PLIN1, CAPN2, MRPS18A, VDAC1, HIF1A, DVL3, TUBGCP3, STK25, MYOM3, SYN1, GTF2A2, EIF3I, ACTN4, SH3GL1, ANXA3, MTA3, TRAPPC6B, GPCPD1, PPP1R9A, STK32C, RPS10, PICALM, PPME1, SCAMP5, ZBTB34, SPG21, RAVER2, SYCP3, MRPL57, FTCD, G3BP2, ABHD3, KMT2C, FKBP2, SMAD2, NR1D1, RPL24, HAL, HDLBP, VWC2L, DENND4C, SNAPC2, CAPN5, RBMX, JDP2, CYTH1, IMPDH1, RUFY2, COASY, FAM20C, TNK2, SLC16A10, NUP210, RCN3, CTSD, ACP7, TMEM98, ARIH2, TPRA1, ECM1, RPL35, PITRM1, PARL, TARS1, CCNDBP1, UQCRC1, ZBTB38, TSLIG3B, SLC17A5, LYRM2, CLDND1, VPS26C, SPECC1L, VPS37A, PGM1, HSBP1, PIPOX, CRYZ, HMGB1, RHOU, ZWILCH, SLC66A1, RBKS, NDUFA13, PDE4B, ARL13B, ANKRD12, PARD3, NOSIP, TXN, PCSK6, MYO10, RAB5A, ATP5ME, SNCAIP, ADAM22, GRIA4, COQ9, LOXL2, NCOR2, NLRC3, PLCB1, TTF1, PPA1, NDUFC2, ITSN1, OAT, CCT8, OPHN1, ABCA3, AMH, WDR26, WAC, PLXNB2, IGSF9, RAE1, NCOR1, NDUFB6, CHIA, GPRC5C, ERLIN1, CDKN1A, RUFY3, ERRFI1, UBE4A, PKP1, BBX, AGAP1, CYLD, IGF2BP3, NR3C1, SLC38A5, SUCLA2, RPL10, EPO, SYN2, TUBD1, GNA13, SLC45A2, AP1AR, EEIG1, OS9, ZNF665, EIF3D, RC3H1, SEMA7A, FBXL18, MYO5C, SCARB1, PSMC6, OLA1, STC1, SOX9, TMEM229B, CPT2, JPH1, ACSS1, ITPR2, CD9, PITPNB, SLC22A2, LGMN, PGAP6, FAM53B, AGMAT, NAPA, SZT2, MTO1, GABARAP, GLOD4, LRSAM1, TAF9, VAV2, NDUFC1, CHMP2B, SLC12A3, CCNG1, DPP7, SLC3A2, MRPS34, SPAST, AMT, SLC25A20, MED30, ARHGEF26, NUCLEOLIN, GTF2H5, UBE2N, ARID1A, LDLR, FGFR4, GPAA1, LPGAT1, HCFC1, PFDN2, QSOX2, GGT7, PHEX, MTX2, AK2, APOA1, SH3GL3, SNX24, TLR3, EPHA2, GNS, EIF3L, ARSD, P4HTM, MACROH2A1, SLC44A1, RASSF2, GPR146, TIPE3, SLC7A1, MCAT, MED13L, BTBD9, MTHFD2, TKT, RBMS1, RABGGTB, FGL2, UBIAD1, PSAT1, DTX2, ATP5PB, EEF1G, COPS3, MCCC1, SEMA3D, ELP3, SERPINF1, HTRA1, AFG3L2, CCT3, BAZ2A, ESD, GADL1, PPP1R3G, ACP6, AP3B2, CAB39, IL17RC, ATP6V1D, GK, CHAC1, NR2F6, MPV17L2, CHD2, PNPLA6, SRSF6, PER2, NDUFB8, ANO10, TPM1, CDCA7L, DHRS1, NETO1, ABCD3, CRYM, USP34, PDP1, ISOC1, PSMA7, TTC14, TPD52L1, OSBPL10, RDH12, SMG5, AGPAT1, ZNRF2, MYC, ARRDC1, TRAM2, MCF2L, UBL7, SEPTIN4, MYO1B, IDH3A, FKBP11, PLXNB1, THBS2, PCDH10, SPRY2, FBLN1, ACVR2A, LIFR, KCTD15, COX5B, HLX, SOD2, DCP1B, DCAF10, COQ2, WDR77, PSMC2, PTK2, HSF2, AHR, PDS5A, HSD3B7, SUPT16H, PLEKHG3, TMPRSS4, TXNDC12, IYD, ATP5PF, SUMF2, CDKL5, MIS12, FDFT1, SLC38A3, SERPINC1, GTF2H4, RTN4, FDPS, DHX38, MTTP, PABPC1, HERPUD2, TMEM26, CASKIN2, ALAD, MRPL16, TXNL4B, DAB2, MOCS1, IL1RAPL2, KRT13, ZDHHC15, ATP5MG, GYG1, A1CF, MYL12B, ARHGAP35, EXOC1, EGLN1, SRRM1, ADGRL2, GRIN3A, AFAP1L1, OAF, WWC1, RPL5, CHRDL1, SARDH, LPIN2, TOP2B, ZNF468, DNM1, DALRD3, FGD5, NID2, PLD3, PAFAH1B2, HAUS6, F10, TSC2, RELA, CLDN1, NDUFA2, CSDE1, ADO, GLB1, HLTF, SIK2, DBH, PNLIP, PRKG1, PHF19, TMED3, PIWIL1, LRRC8A, PNPLA7, SLC39A1, CST7, CAV2, KANK1, GXYLT1, CD2BP2, TCOF1, AGXT2, TRAPPC1, TNRC18, C5orf15, MYD88, AMZ2, MAP3K20, TMEM17, PIGX, GRAP2, ARHGAP10, MCTS1, SSNA1, RAB6A, RAI2, ATP6V0A1, CNOT1, SLC5A8, ATOH8, PFDN6, FAM20A, KLC1, AMOT, MVK, FOXO1, TMEM131L, FAM174B, WDR7, MAT2A, RPL36, KARS1, RPL31, EDNRB, MRPL2, TGFBI, CYP2J2, PCYOX1, MYL11, CRIP2, RAB26, PHF1, CYSLTR1, NPEPPS, MLXIP, NCAM1, ATG9A, E2F3, DGKZ, NID1, AP2M1, FABP7, SLC44A2, NR1D2, SCN4B, MBD5, CREG2, PDZK1, TPM2, STAT3, GUK1, GALNT13, ITM2A, ZNF462, HNRNPA0, CHKA, GNG12, AAK1, KCNK6, KRT18, APOA4, UBR3, COMMD7, FOXO4, EGFR, ZNF704, VEGFA, PSPH, MRPL18, ZRANB1, ANK3, ADAMTSL1, NIPSNAP3A, TMEM181, SRSF1, BTBD8, DIDO1, ASNS, ST7L, FZD3, SLC37A2, CAP2, CHD3, RASD1, OPTN, NSA2, TMC3, OPCML, SOD1, HARBI1, PPIB
